Source: Rummagene, which extracts columns of genes from supplementary tables. Genes are given as human symbols even where the study used another organism, and not in the table's order.

Genes (11): CCNB2 CCND1 CDK1 CDKN1A CDKN2B FABP4 FASN GAPDH LPL PCNA TMEM38B
Column: mmc2.xlsx-Supplementary_Table_S1-Supplementary_Table_S1_Primers_for_qPCR

Paper: PMC12396434
